Paper: PMC9943869
Gene lists read by software from the paper's tables and supplementary files (Rummagene). Names were converted to human gene symbols, whatever the organism studied; row order is not kept.

Column: main.nxml--Gene
Caption: Green Master Mix and the primers (GAPDH) of the household gene were shown in **Table 2**  Primers for gene expression by RT-PCRCASP3BaxBcl-2HSP70CYP17A1StAR3β-HSDCyp19GAPDH
Genes (5): BCL2, CASP3, CYP17A1, GAPDH, HSPA1A
